Paper: PMC5558674
Source: Rummagene, which extracts columns of genes from supplementary tables. Genes are given as human symbols even where the study used another organism, and not in the table's order.

Column: IJG2017-3538568.nxml--Cancer_type
Caption: Atlas database v16.1 (http://www.proteinatlas.org), and 8 genes were annotated as the potential drug targets (**Table 6**)  The annotation of the key genes connected with more than three cancer-specific miRNAs in the miRNA-mRNA interaction networksAMLBRCAKIRCCTPS1IFNAR2MOCS2PRSS37VCP
Genes (5): CTPS1, IFNAR2, MOCS2, PRSS37, VCP
